Paper: PMC11794825
Gene lists read by software from the paper's tables and supplementary files (Rummagene). Names were converted to human gene symbols, whatever the organism studied; row order is not kept.

Column: ECE3-15-e70936-s001.docx-0-Gene
Genes (7): ATF4 ATF6 BAX DDIT3 EIF2AK3 HSPA5 MAPK8
